Paper: PMC3955671
Gene lists read by software from the paper's tables and supplementary files (Rummagene). Names were converted to human gene symbols, whatever the organism studied; row order is not kept.

Column: BMRI2014-430508.pdf-3-Gene
Genes (29): FOS H2BC9 H3C15 MYC H3C1 PSMA7 H2BC3 H2BC21 JUN PSMD3 C3 C1S H2AC18 SNCA DUSP6 H2BC12 H4C9 H2AC13 H2AC12 H3C7 DUSP1 SUMO1 H3C8 C1R H2BC14 SRF PSMB10 H2AC15 H3C13
